Paper: PMC11822454
Gene lists read by software from the paper's tables and supplementary files (Rummagene). Names were converted to human gene symbols, whatever the organism studied; row order is not kept.

Column: MCO2-6-e70090-s001.pdf-4-Gene
Genes (12): ZBTB7A SREBF1 ABCG8 ABCG5 HMGCR ACAT2 ABCA1 NPC1L1 SREBF2 LDLR HNF1A NR1H4
